Paper: PMC2671287
Gene lists read by software from the paper's tables and supplementary files (Rummagene). Names were converted to human gene symbols, whatever the organism studied; row order is not kept.

Column: v1.xml-Table_III-HUGO_Gene_Symbol
Genes (69): ABCC8, ACE, ADCY5, ADCY6, ADD1, ADD2, ADD3, ADRA1A, ADRA1B, ADRA2A, ADRA2B, ADRA2C, ADRB1, ADRB2, ADRB3, AGT, AGTR1, APOE, ARRB1, ATP2A2, CACNA1C, CACNB2, CAPN10, CETP, CLCNKB, COMT, CYP11B2, DBH, DRD1, EDN1, EDN2, EDNRA, EDNRB, GCGR, GNAS, GNB3, GRK2, GRK5, HNF1A, HNF4A, HSD11B2, KCNJ1, KCNMB1, LCAT, LDLR, LIPC, LPL, MAOA, NEDD4L, NOS3, NPPA, NPPB, NPR1, NR3C2, PDE3A, PON1, PON2, PPARG, REN, RYR2, SCNN1A, SCNN1B, SCNN1G, SLC12A1, SLC12A3, SLC9A3, UCP2, WNK1, WNK4
